Source: Rummagene, which extracts columns of genes from supplementary tables. Genes are given as human symbols even where the study used another organism, and not in the table's order.

Genes (10): F9, F5, F2, F11, F12, F8, F7, F3, F10, ATP5PF
Column: pharmaceuticals-16-01561.nxml--Unnamed_1
Caption: (SCHA-CS-NPs) was 151 nm, while the smallest NP had a diameter of 51 nm (**Table 2**)  The observed response value in BBD for optimization of SCHA extract-loaded chitosan nanoparticle (SCHA-CS-NP) formulations created using Design-Expert softwareFormulationF1F2F3F4F5F6F7F8F9F10F11F12F13F14F15F16F17

Paper: PMC10674916
